Paper: PMC7770407
Source: Rummagene, which extracts columns of genes from supplementary tables. Genes are given as human symbols even where the study used another organism, and not in the table's order.

Column: mmc2.xlsx-160428_OMiroshnychenko_Dragoo_5-Gene
Caption: Multimedia component 2
Genes (184): H2AJ XPNPEP1 ITIH3 PVR SPP2 SCN2A F13B ACTB AKAP9 HGFAC MBL2 PROZ DCD C4BPA HBB ICAM1 FETUB AZGP1 HSPA5 ATAD5 CYP21A2 LCAT PTGDS NDST1 REG1A PI16 APOD ICOSLG CCL14 CD58 CD59 SERPINF1 PEPD ASPM SLC25A6 NRP1 PEBP4 SELL C1S ITIH2 SAA4 APOH APOM APOA2 ERVMER34-1 SERPINF2 VCAM1 ANK3 APOF THRB C1QB MRS2 ORM1 HEG1 NEO1 MCAM HMGB2 ITIH4 CENPF CNDP1 LUM PRG4 PIP CSF1R TPM4 MMP2 FLNB HYOU1 C1QA PPIA APOC2 ICAM2 PON1 CPN2 LAMP1 DSG2 OLFM1 PTPRJ AHSG TNXB PRG2 LDHB VWF PROS1 PROCR CFHR5 ITIH1 LAMP2 KNG1 EEF2 LBP ROBO4 MUCL1 PPBP ALDOA SHBG PLEK C4BPB ACTN1 APOL1 BTD C1RL GPX3 HABP2 CETP COMP TFRC VNN1 APOE CD14 C1QC AK9 APOC1 SERPINA1 F13A1 AMBP ATRN PROC APOB VASN C2 JCHAIN APOC4 SERPINA3 DPP4 A1BG QSOX1 IGFBP5 DPEP2 APMAP CALR PTPRG FCGBP ADA2 CD5L FN1 ABI3BP MYG1 HRG SERPINA10 ACTG1 APOC3 ABCA4 AHR ALCAM FCN3 SELENOP GGH IGFBP6 FBLN1 C1R P4HB CHL1 LYVE1 PCLO MASP1 FCN2 CD44 ENPP2 CFB CNTN1 CKAP5 ECM1 APOA1 EFEMP1 HERC2 MASP2 GREM1 BST1 FMN2 CFHR1 INPP5D PDIA3 MYO15A IGLL5 NCAM1 IGFBP3 GP1BA KLKB1 CRP ACACB UGT8 APOA4 PLTP
